Source: Rummagene, which extracts columns of genes from supplementary tables. Genes are given as human symbols even where the study used another organism, and not in the table's order.

Genes (14): APOA1, SMS, CRYM, CFB, ENO3, LDHB, TTR, ANXA4, ANXA5, OAT, CAPZB, ACTB, ACTR3, CCT5
Column: ijms-22-06720.nxml--Gene_Symbol
Caption: endometrium during the preimplantation (9D) and peri-implantation period (12D and 16D) in pregnant gilts (**Table 1**)  Characteristic of identified proteins differentially expressed in uterine endometrial tissue during 9D, 12D, and 16D of pregnancy in PLW giltsANXA5SMSCRYMHP (L)APOA1ACTBCAPZBANXA4LDHBACTR3CCT5ANXA41HP (P)ENO3OATCFBTTR

Paper: PMC8267828
